Source: Rummagene, which extracts columns of genes from supplementary tables. Genes are given as human symbols even where the study used another organism, and not in the table's order.

Genes (5): IFNGR1, IRF1, OAS1, STAT1, WARS2
Column: cancers-17-00594.nxml-Table_2-Factor

Paper: PMC11853465
